Paper: PMC3113560
Gene lists read by software from the paper's tables and supplementary files (Rummagene). Names were converted to human gene symbols, whatever the organism studied; row order is not kept.

Column: supp_gkq1303_Lam_Table_S1.xls-Sheet1-Target_F2
Caption: Supplementary Data
Genes (11): ATM, CAT, GAA, GCG, GGCT, GGT1, GLS, GLYAT, PCYT1A, QPCT, TBX1

Column: supp_gkq1303_Lam_Table_S1.xls-Sheet1-Target_F1
Caption: Supplementary Data
Genes (12): AGA, ATM, CAT, GCG, GGCT, GGT1, GLYAT, GUCY2C, ITGA2B, PCYT1A, QPCT, UGT8

Column: supp_gkq1303_Lam_Table_S1.xls-Sheet1-Apparent_F2_Specificity
Caption: Supplementary Data
Genes (8): ATM, GAA, GCA, GCG, GGT1, GLYAT, GYG1, QPCT
